Source: Rummagene, which extracts columns of genes from supplementary tables. Genes are given as human symbols even where the study used another organism, and not in the table's order.

Genes (7): IL10, IL13, IL17A, IL17F, IL22, IL4, IL5
Column: DataSheet1.pdf-58-Key_associated

Paper: PMC11620876
